Paper: PMC9346114
Gene lists read by software from the paper's tables and supplementary files (Rummagene). Names were converted to human gene symbols, whatever the organism studied; row order is not kept.

Column: 41467_2022_31709_MOESM6_ESM.xlsx-Sheet1-Gene_names; 41467_2022_31709_MOESM5_ESM.xlsx-Sheet1-Gene_names; 41467_2022_31709_MOESM4_ESM.xlsx-Sheet1-Gene_names
Caption: Supplementary Data 3
Genes (1323): AAK1, ABCF1, ABHD16A, ABI1, ABL1, ABL2, ABR, ACAP2, ACIN1, ACLY, ACSS2, ADAM17, ADAM9, ADAR, ADD1, ADD3, ADSL, AFF4, AFTPH, AGAP2, AGAP3, AGFG1, AHNAK, AHSG, AIF1, AKAP1, AKAP10, AKAP11, AKAP12, AKAP13, AKAP17A, AKT1S1, ALDOA, ALG3, AMPD2, ANAPC1, ANKIB1, ANKRD13D, ANKRD17, ANKS1A, ANO6, ANP32A, ANXA1, AP1AR, AP2M1, AP3B1, AP3D1, APBB1IP, APC, APEH, APOA2, APOA4, APOB, APOBR, APOL1, AQP8, ARAP1, ARFGAP2, ARFGAP3, ARFGEF1, ARFGEF2, ARFIP2, ARGLU1, ARHGAP1, ARHGAP10, ARHGAP12, ARHGAP17, ARHGAP21, ARHGAP25, ARHGAP27, ARHGAP30, ARHGAP35, ARHGAP4, ARHGAP45, ARHGAP9, ARHGDIA, ARHGEF1, ARHGEF11, ARHGEF18, ARHGEF2, ARHGEF6, ARHGEF7, ARID1A, ARK2N, ARL6IP4, ARPC1B, ARRB1, ASAP1, ASMTL, ATF2, ATF7, ATF7IP, ATG16L1, ATG9A, ATL3, ATP13A3, ATP2B1, ATP6V1G1, ATXN1, ATXN2L, BABAM1, BAD, BAG3, BAG4, BAG6, BAZ1A, BAZ1B, BCKDHA, BCKDK, BCL10, BCLAF1, BDP1, BICD2, BIN2, BIRC6, BLMH, BLOC1S3, BLTP1, BNC1, BNIP2, BOD1L1, BORCS6, BORCS8, BRAF, BRAP, BRAT1, BRD3, BRD4, BUD13, C1orf162, C1orf35, C1orf52, C2CD2L, C2CD5, C9orf72, C9orf78, CABLES1, CAD, CALCOCO1, CAMK1, CAMK2D, CAMSAP1, CAMSAP2, CANX, CAP1, CAPZB, CARD9, CARHSP1, CASC3, CASS4, CAST, CAT, CAVIN2, CBL, CBX3, CCAR2, CCDC6, CCDC88A, CCDC9, CCDC92, CCDC97, CCM2, CCNK, CCNL1, CCNL2, CCNY, CCNYL1, CCP110, CCR1, CCRL2, CCT2, CD200R1, CD274, CD276, CD2AP, CD300A, CD33, CD44, CD74, CD84, CD86, CDC37, CDC42BPB, CDC42SE1, CDC5L, CDK11A, CDK12, CDK13, CDK14, CDK7, CDKN2AIP, CDS2, CDV3, CDYL, CEP170, CERT1, CFL1, CFL2, CHAMP1, CHD1, CHD4, CHMP2B, CHMP3, CHMP7, CIC, CLASP1, CLASP2, CLCC1, CLCN7, CLEC16A, CLIC1, CLINT1, CLIP4, CLK3, CLN3, CLN6, CLTA, CLTC, CMTM6, CNOT12, CNPY2, COLGALT1, COMT, COPA, COPB2, COPE, CPLANE1, CPSF1, CREBBP, CRELD2, CRTC2, CRTC3, CRYBG3, CSNK2B, CSRP1, CSTF3, CTDSP1, CTNNA1, CTNND1, CTPS1, CTR9, CUL4A, CXorf38, CYBA, CYFIP1, CYLD, DAB2, DAGLA, DAGLB, DAP, DBNL, DCP1B, DDA1, DDB2, DDI2, DDX3X, DDX42, DENND1A, DENND1C, DENND4B, DENND4C, DFFA, DHRS11, DHX16, DHX29, DICER1, DIDO1, DIS3L2, DKC1, DLGAP4, DMAP1, DMTN, DMXL2, DNAJB6, DNAJC17, DNAJC5, DNM1L, DNMT1, DNPH1, DOCK10, DOCK11, DOCK2, DOCK5, DOCK7, DOCK8, DOK1, DOK2, DOK3, DOP1B, DPM1, DPYSL2, DPYSL3, DSTN, DTD1, DTNA, DTX3L, DYNC1H1, DYNC1LI1, DYSF, EAF1, EBAG9, EDC3, EDC4, EEA1, EEF1D, EEF2, EEF2K, EFHD2, EFR3A, EGLN1, EHBP1L1, EIF2A, EIF2B5, EIF2S2, EIF3A, EIF3B, EIF3F, EIF3J, EIF4B, EIF4EBP1, EIF4EBP2, EIF4ENIF1, EIF4G1, EIF4G2, EIF4G3, EIF4H, EIF5, EIF5B, ELF1, EML3, EML4, ENO1, EP400, EPB41, EPB41L1, EPB41L2, EPB41L3, EPN1, EPN2, EPRS1, EPS15, EPS15L1, EPS8, ERO1A, ETV6, EVI2B, EVL, EVPL, EXOC4, F11R, F13A1, FAM110B, FAM53B, FAM76B, FASN, FBXL20, FCER1G, FCER2, FCHO1, FCHO2, FERMT3, FES, FGA, FGD2, FGD3, FGD6, FGR, FHOD1, FIP1L1, FKBP15, FLCN, FLI1, FLII, FLNA, FLNB, FMNL1, FMNL2, FN1, FNBP1, FNBP4, FNDC3A, FNDC3B, FNTB, FOSL2, FOXK1, FOXK2, FRMD4A, FRMD8, FRYL, FUNDC2, FXR2, FYB1, G3BP1, G3BP2, G6PD, GAB1, GAB2, GALNT12, GAPVD1, GAS7, GATAD2A, GBF1, GFPT1, GGA2, GGA3, GIGYF1, GIGYF2, GIT1, GMIP, GNG10, GNG5, GNL1, GOLGA3, GOLGA4, GOLGA5, GORASP2, GP1BB, GPATCH8, GPN1, GPRIN3, GPS1, GPSM3, GRK2, GSK3B, GTF2I, GUCY1A1, H1-2, H1-3, H1-5, HACD3, HARS2, HCFC1, HCLS1, HDAC1, HDAC2, HDAC4, HDGF, HDGFL2, HDLBP, HECTD4, HERC1, HIVEP3, HK3, HLA-A, HMGA1, HMGN1, HMGXB4, HMOX1, HNRNPA1, HNRNPA3, HNRNPC, HNRNPD, HNRNPK, HNRNPU, HNRNPUL1, HOMER3, HPS5, HRH1, HS1BP3, HSF1, HSP90AA1, HSPA1A, HSPA4, HSPB1, HSPH1, HTATSF1, HTT, HUWE1, HVCN1, HYCC1, HYOU1, IFI16, IFIT5, IGF2R, IKBKB, IL16, IL17RA, ILF3, IMPDH1, INF2, INPP5D, IQGAP1, IQGAP2, IQSEC1, IRAG2, IRAK3, IRF2BP1, IRF2BP2, IRF2BPL, IRF5, ISCU, ITGA4, ITGA5, ITGB2, ITIH2, ITPKB, ITPR1, ITPR2, ITPRID2, ITSN2, IVNS1ABP, IWS1, JPT1, JUN, JUNB, KAT6B, KATNIP, KCNAB2, KCTD12, KHDRBS1, KHSRP, KIAA0930, KIDINS220, KIF13A, KIF13B, KIF1B, KIF5B, KLC1, KLC4, KMT2B, KMT2D, KNG1, KTN1, LAIR1, LAMTOR1, LARP1, LARP4, LARP4B, LARP7, LASP1, LBR, LCP1, LCP2, LEMD2, LEO1, LIG1, LILRB4, LIMA1, LIMD1, LIMD2, LIMK1, LMNA, LNPEP, LPXN, LRCH4, LRPAP1, LRRC8A, LRRFIP1, LRRFIP2, LRWD1, LSM14A, LSP1, LTB4R, LUC7L, LUZP1, LYN, LYST, MACF1, MAD1L1, MADD, MAF1, MAN2A1, MAP1S, MAP2K2, MAP2K4, MAP3K1, MAP3K2, MAP3K3, MAP4, MAP4K1, MAP4K4, MAP4K5, MAP7D1, MAPK1, MAPK13, MAPK14, MAPK1IP1L, MAPK3, MAPKBP1, MAPRE1, MARCKS, MARF1, MARK2, MARK3, MAST2, MAST3, MAT2B, MATK, MATR3, MAVS, MAX, MBD1, MBP, MCM2, MCMBP, MCOLN1, MDH1, MDP1, MED1, MEF2D, METTL1, METTL13, MFAP1, MFF, MFSD12, MIA2, MIA3, MIB2, MICAL1, MICALL1, MICALL2, MIDEAS, MIEF1, MINK1, MIPEP, MITF, MLXIPL, MORC2, MPHOSPH8, MRC1, MREG, MRTFA, MSN, MSR1, MTDH, MTMR1, MTMR10, MTMR14, MTMR3, MTMR6, MVB12A, MVD, MVP, MXRA5, MYCBP2, MYH9, MYLK, MYO18A, MYO1F, MYO5A, MYO9B, N4BP1, NAA10, NAB2, NACA, NADK, NAGK, NAP1L1, NAP1L4, NAPRT, NBEAL2, NCBP1, NCF2, NCF4, NCK1, NCKAP5L, NCKIPSD, NCOA5, NCOR1, NCOR2, NDE1, NDRG1, NDRG2, NECAP2, NEDD4L, NEK6, NELFB, NELFE, NF1, NFATC2, NFIL3, NFKB1, NHERF1, NHSL1, NIBAN1, NIBAN2, NIPBL, NKAP, NLRC4, NMNAT1, NMT1, NOC2L, NOP58, NOTCH2, NPM1, NRBP1, NRDC, NSFL1C, NSUN2, NT5C2, NUCB1, NUCKS1, NUCLEOLIN, NUFIP2, NUMA1, NUMB, NUP160, NUP214, NUP98, NWD1, OAS1, OGFR, OSBP, OSBPL11, OSBPL1A, OSBPL8, OSTF1, OSTM1, OTUD4, OXR1, PA2G4, PABIR1, PACS1, PACS2, PAG1, PAGR1, PAK1, PAK2, PAK4, PALLD, PALM2AKAP2, PANK2, PARN, PARP10, PARP12, PARP4, PARVB, PATL1, PAXX, PBDC1, PBRM1, PBXIP1, PCBP1, PCBP2, PCF11, PCM1, PCNP, PCYT1A, PDCD4, PDE3B, PDHA1, PDLIM2, PDLIM4, PDS5A, PDS5B, PDXDC1, PDZD8, PEA15, PEBP1, PECAM1, PFKFB2, PFKFB3, PFKL, PFKP, PGAM1, PGK1, PGM1, PGM2, PGM3, PGRMC1, PHACTR2, PHACTR4, PHETA1, PHF3, PHKA2, PHKB, PHRF1, PI4K2A, PI4KB, PIAS1, PIEZO1, PIK3AP1, PIK3C2A, PIK3R5, PIK3R6, PIKFYVE, PIP4P1, PITPNM1, PKM, PKN1, PLA2G4A, PLCB2, PLCG2, PLCL2, PLEC, PLEK, PLEKHA2, PLEKHF2, PLEKHO2, PLIN3, PLPP3, PLXDC2, PML, PNISR, PNKP, PNN, PNPLA2, PNPLA6, POGZ, POLD3, PPAN, PPFIA1, PPFIBP1, PPFIBP2, PPHLN1, PPIG, PPIL4, PPME1, PPP1R10, PPP1R12A, PPP1R12C, PPP1R14A, PPP1R18, PPP2R3A, PPP2R5D, PPP3CB, PPP4R3A, PPP6R1, PPP6R3, PRAG1, PRAM1, PRCC, PREX1, PRKAA1, PRKAB1, PRKACA, PRKAR1A, PRKAR2A, PRKCA, PRKCB, PRKCD, PRKD2, PRKRA, PRP4K, PRPF19, PRPF38B, PRPSAP2, PRRC2A, PRRC2C, PSD4, PSEN1, PSMB10, PSMD1, PSMD2, PSME2, PSMF1, PSTPIP1, PTAFR, PTBP1, PTDSS1, PTDSS2, PTK2B, PTMA, PTPN12, PTPN6, PTPN7, PTPRC, PTPRO, PTTG1IP, PUM1, PUM2, PXN, PXYLP1, RAB11FIP1, RAB11FIP4, RAB12, RAB31, RAB3GAP1, RAB3GAP2, RAB44, RAB7A, RAB8A, RABEP1, RABGAP1, RABGGTB, RABL6, RAD23A, RAD23B, RAF1, RALBP1, RALGAPA1, RALY, RAMAC, RANBP3, RAP1GAP, RAP1GAP2, RAPGEF1, RAPGEF2, RAPH1, RASA3, RASAL2, RASAL3, RAVER1, RBBP6, RBM10, RBM12B, RBM14, RBM15, RBM15B, RBM17, RBM23, RBM25, RBM26, RBM33, RBM39, RBM5, RBM7, RBM8A, RBPJ, RCC1, RCSD1, REEP4, REL, RELL1, RENBP, REPS1, RETREG2, RETREG3, RFTN1, RGCC, RGL1, RGS12, RGS14, RHBDF2, RIC1, RIPK1, RIPK2, RIPK3, RIPOR1, RMDN3, RNF113A, RNF123, RNF126, RNF130, RNF20, RNF213, RNF31, RNH1, RNPC3, RNPEP, RPL23A, RPP30, RPS20, RPS3, RPS6, RPS6KA1, RPS6KA3, RPS6KA4, RPTOR, RRAGC, RREB1, RSBN1L, RSRC2, RTN1, RTN3, RTN4, S100A11, S100A6, S100A9, SAAL1, SAMHD1, SAMSN1, SASH1, SASH3, SCAF1, SCAF11, SCAF8, SCAMP2, SCAMP3, SCFD1, SCIMP, SCRIB, SCYL2, SDAD1, SDCBP, SDE2, SEC16A, SEC22B, SEC31A, SEC61B, SEL1L, SELENOP, SELPLG, SERBP1, SERINC1, SERPINC1, SERPIND1, SET, SETX, SF1, SF3B2, SFSWAP, SGPP1, SGTA, SGTB, SH2B2, SH3BP1, SH3BP2, SH3BP5L, SH3KBP1, SH3PXD2A, SHC1, SHKBP1, SHTN1, SIGLEC10, SIGLEC7, SIGLEC9, SIPA1, SIPA1L1, SIPA1L2, SIRT1, SKAP2, SKIC2, SLA, SLAIN2, SLC12A6, SLC12A7, SLC16A3, SLC26A11, SLC26A6, SLC30A1, SLC35B2, SLC35H1, SLC38A10, SLC41A3, SLC43A2, SLC4A1AP, SLC4A2, SLC4A7, SLC66A2, SLC9A1, SLC9A7, SLCO2B1, SLK, SLTM, SMAD2, SMARCA2, SMARCA5, SMARCC1, SMARCC2, SMC3, SMCR8, SMG9, SNAP23, SNAPIN, SND1, SNIP1, SNRK, SNRNP200, SNRNP70, SNTB1, SNTB2, SNX1, SNX17, SNX2, SNX29, SNX8, SON, SORBS3, SORT1, SOS1, SOWAHC, SP100, SP110, SPAG9, SPATA2L, SPG21, SPN, SPP1, SPTA1, SPTAN1, SPTBN1, SQSTM1, SRC, SRF, SRPK2, SRRM1, SRRM2, SRRT, SRSF1, SRSF10, SRSF11, SRSF2, SRSF3, SRSF4, SRSF6, SRSF9, SSB, SSH3, SSR1, STARD9, STAT1, STAT3, STAT6, STIM1, STIM2, STIP1, STK10, STK11IP, STK24, STK26, STK32C, STMN1, STRIP1, STRN4, STT3B, STUB1, STX12, STX4, STX7, STXBP5, SUDS3, SUFU, SUMO1, SUN2, SVIL, SYAP1, SYK, SYMPK, SYNGR2, SYNJ1, SYNRG, SYTL1, SZRD1, TAB1, TAB2, TACC1, TACC3, TAF12, TAGLN2, TANK, TAOK1, TAOK3, TAX1BP1, TBC1D1, TBC1D10B, TBC1D15, TBC1D2, TBC1D22A, TBC1D24, TBC1D2B, TBC1D4, TBC1D5, TBC1D8, TBC1D9B, TBCK, TCEA1, TCF25, TCOF1, TERF2, TERF2IP, TEX2, TFPT, TGM2, TGOLN2, THOC2, THOC5, THRAP3, THUMPD1, TIAM1, TJAP1, TJP2, TLE3, TLE4, TLN1, TMC8, TMEM230, TMEM267, TMEM40, TMEM43, TMEM51, TMF1, TMOD3, TMPO, TMSB10, TMSB4X, TMX1, TNFAIP3, TNFAIP8, TNFRSF11A, TNRC18, TNS1, TNS3, TOM1, TOMM22, TOMM34, TOMM70, TOP2B, TOR1AIP1, TOR4A, TP53BP1, TP53BP2, TP53I11, TPCN1, TPD52L2, TPI1, TPMT, TRA2A, TRA2B, TRAFD1, TRAPPC12, TRIM25, TRIM28, TRIM33, TRIM47, TRIP10, TRIP11, TRIP12, TRPV2, TRRAP, TSC2, TSC22D4, TSLIG2, TTC39B, TTC4, TTC7A, TWF1, TWF2, TXLNA, TYK2, TYMP, TYROBP, U2AF2, UBA1, UBAC1, UBAP1, UBAP2L, UBE2J1, UBE2O, UBE2V1, UBE4B, UBL7, UBR4, UBR5, UBXN1, UBXN2B, UFD1, UGP2, ULK1, UNC13D, UNK, UPF1, USP14, USP15, USP20, USP24, USP28, USP39, USP8, VAMP3, VAMP4, VAMP8, VAPA, VAPB, VASP, VAV1, VCPIP1, VIM, VIPAS39, VIRMA, VPS13C, VPS26B, VSIR, WAC, WAPL, WAS, WASF2, WASHC2A, WASHC2C, WASHC4, WBP11, WDFY4, WDR20, WDR26, WDR33, WDR44, WDR48, WDR7, WDR77, WFS1, WIPF1, WIPI2, WNK1, WTAP, WWP2, XPNPEP3, XRCC1, XRN2, YBX1, YBX3, YRDC, YTHDC1, YTHDC2, ZBTB21, ZBTB7A, ZC3H11A, ZC3H13, ZC3H14, ZC3H18, ZC3H4, ZC3HAV1, ZC3HC1, ZDHHC5, ZFC3H1, ZFP36, ZFP36L1, ZFP36L2, ZFR, ZFYVE16, ZFYVE19, ZNF185, ZNF217, ZNF316, ZNF318, ZNF609, ZNF638, ZNF687, ZNF83, ZNF830, ZNRF2, ZRANB2, ZYX, ZZEF1

Column: 41467_2022_31709_MOESM8_ESM.xlsx-Sheet1-Gene_names
Caption: Supplementary Data 5
Genes (476): AAK1, ABCF1, ABI1, ABL2, ACIN1, ACLY, ADAM17, ADD1, AGFG1, AHNAK, AHSG, AKAP11, AKAP12, AKAP13, AKAP17A, ALDOA, ALG3, AMPD2, ANP32A, ANXA1, APBB1IP, APOA2, APOBR, APOE, APOL1, ARAP1, ARFGAP2, ARFGEF2, ARGLU1, ARHGAP1, ARHGAP10, ARHGAP12, ARHGAP17, ARHGAP25, ARHGAP30, ARHGAP4, ARHGAP45, ARHGAP9, ARHGEF1, ARHGEF18, ARHGEF2, ARHGEF6, ARID1A, ARID3A, ARK2N, ASAP1, ATE1, ATP2B1, ATXN1, ATXN2L, BABAM1, BAG6, BCLAF1, BIN2, BNIP2, BORCS6, C1orf52, C9orf78, CALU, CANX, CAP1, CAPZA2, CAST, CBL, CCDC6, CCDC88A, CCNK, CCNY, CCNYL1, CCR1, CD276, CD2BP2, CD44, CD74, CDX4, CFL1, CHMP7, CLASP1, CLASP2, CLIP1, CLNS1A, CMTM6, COPB2, CPLANE1, CPT1C, CRELD2, CRTC2, CSTF3, CTR9, CYBA, DAB2, DAP, DBNL, DENND1A, DENND4C, DENND6B, DNAJC5, DNPH1, DOCK10, DOCK11, DOCK2, DOCK6, DOK3, DPM1, DPYSL2, DSTN, DTX3L, DYNC1H1, DYNC1LI1, EBAG9, EDC3, EDC4, EEF1D, EFHD2, EHBP1L1, EIF2A, EIF2B5, EIF2S2, EIF3J, EIF4EBP1, EIF4G1, EIF4G3, EIF5B, EML3, EML4, EPB41L1, EPB41L2, EPB41L3, EPN1, EPS15, EPS15L1, EVI2B, EVL, FCER2, FCHO1, FCHO2, FERMT3, FGA, FGG, FHOD1, FKBP15, FLNA, FMNL1, FN1, FNBP1, FOSL2, FOXK1, FRMD4A, G3BP1, G3BP2, GABBR1, GALNT12, GAPDH, GAPVD1, GBF1, GFPT1, GIGYF2, GMIP, GNG5, GP1BB, GPN1, GRK2, H1-2, H1-5, HAVCR2, HCFC1, HCLS1, HDAC1, HDAC2, HDGF, HDGFL2, HDLBP, HMGA1, HMOX1, HNRNPA1, HNRNPA3, HNRNPD, HNRNPK, HNRNPU, HNRNPUL1, HRH1, HSD17B2, HSF1, HSP90AA1, HSPB1, HSPH1, HTT, HUWE1, IFI16, IGF2R, ILKAP, IMPDH1, INPP5D, IRF2BP2, ITGA5, ITIH2, ITPKB, ITPRID2, ITSN2, JPT1, JUN, KCNIP3, KCTD12, KHDRBS1, KIAA0930, KIF13B, KLC1, KLHL12, KNG1, KTN1, LAIR1, LARP1, LASP1, LCP1, LIMA1, LMNA, LRCH4, LRPAP1, LRRFIP1, LSM14A, LSP1, LUZP1, MAD1L1, MAP1S, MAP2K2, MAP3K2, MAP3K5, MAP4, MAP4K1, MAP4K5, MAPK1, MAPK1IP1L, MAPRE1, MARCKS, MATK, MATR3, MAVS, MAX, MCOLN1, MIA2, MIA3, MICAL1, MICALL2, MINK1, MTDH, MTFR1L, MTMR14, MTMR6, MYH9, MYO18A, MYO1F, MYO9B, N4BP1, NAB2, NACA, NAGK, NAP1L1, NBEAL2, NCF2, NCK1, NCOA5, NDRG1, NDST3, NECAP2, NEK9, NELFB, NFATC3, NHERF1, NIBAN1, NIBAN2, NIPBL, NKAP, NMT1, NPM1, NRBP1, NSFL1C, NUCB1, NUCKS1, NUCLEOLIN, NUFIP2, NUMA1, OGFR, OSBPL11, OTUD4, PA2G4, PABIR1, PAK1, PAK2, PALLD, PARVB, PBDC1, PCBP1, PCM1, PDCD4, PDLIM2, PDS5B, PEA15, PGK1, PGM1, PGM2, PGRMC1, PI4K2A, PIEZO1, PIP4P1, PKM, PKN1, PLCB2, PLEC, PLEK, PLEKHF2, PLEKHO2, PLXDC2, PNPLA6, PPFIBP1, PPIG, PPP1R10, PPP1R14A, PPP1R18, PRAG1, PRAM1, PRKAR1A, PRKAR2A, PRKCB, PRKCD, PRPSAP2, PRRC2A, PSMD2, PSME2, PTMA, PTPN12, PTPN7, PTPRC, PTPRO, PURB, QTRT1, RAB11FIP1, RAB39B, RAB7A, RAD23B, RALY, RAP1GAP, RAVER1, RBM15, RBM25, RBM33, RBM39, RCSD1, REPS1, RIPK3, RNF113A, RNPEP, RPS3, RPS6KA1, RPS6KA3, RRAGC, RSBN1L, RTN1, RTN4, S100A9, SAMHD1, SAMSN1, SASH3, SCAMP3, SCIMP, SDCBP, SEC16A, SEC22B, SEC31A, SEC61B, SERBP1, SERPINC1, SF1, SGTA, SH3BP1, SH3KBP1, SHTN1, SIGLEC7, SIPA1, SKIC2, SLC27A1, SLC4A2, SMAD2, SMAP2, SMARCC2, SMG8, SNAP23, SNAPIN, SNRNP70, SNTB2, SNX2, SORT1, SPAG9, SPN, SPP1, SPTBN1, SQSTM1, SRRM1, SRRM2, SRRT, SRSF1, SRSF9, SSB, SSR1, STAT1, STAT3, STK10, STK24, STMN1, STRIP1, STT3B, STX7, SUMO1, SVIL, SYAP1, SZRD1, TAOK3, TBC1D10B, TBC1D2, TBC1D9B, TCEA1, TERF2IP, THRAP3, TLE3, TLN1, TMEM131, TMOD3, TMPO, TMSB4X, TMX1, TNS3, TOM1, TOMM22, TOMM70, TOR1AIP1, TOR4A, TPD52L2, TPI1, TRA2A, TRA2B, TRAFD1, TRIM25, TRIM28, TRIM47, TRPV2, TSC22D4, TWF1, TXLNA, TYROBP, U2AF2, UBAP2L, UBE2J1, USP14, USP15, USP24, USP39, VAMP3, VAPA, VASP, VCPIP1, VIM, WDR19, WDR26, WDR44, WIPF1, YTHDC1, ZC3H18, ZC3HAV1, ZDHHC5, ZFYVE16, ZNF185, ZNF256, ZNF316, ZNF462, ZRANB2, ZYX, ZZEF1

Column: 41467_2022_31709_MOESM7_ESM.xlsx-Sheet1-Gene_names; 41467_2022_31709_MOESM9_ESM.xlsx-Sheet1-Gene_names
Caption: Supplementary Data 4
Genes (389): AAK1, ABCF1, ABI1, ABL2, ACIN1, ACLY, ADD1, AGFG1, AHNAK, AHSG, AKAP11, AKAP12, AKAP13, AKAP17A, ALDOA, ALG3, AMPD2, ANP32A, ANXA1, APBB1IP, APOA2, APOBR, APOE, APOL1, ARAP1, ARFGAP2, ARFGEF2, ARGLU1, ARHGAP1, ARHGAP10, ARHGAP12, ARHGAP17, ARHGAP25, ARHGAP4, ARHGAP45, ARHGEF1, ARHGEF18, ARHGEF2, ARHGEF6, ARID1A, ARID3A, ARK2N, ASAP1, ATE1, ATP2B1, ATXN2L, BABAM1, BCLAF1, BIN2, BNIP2, BORCS6, C1orf52, C9orf78, CALU, CANX, CAP1, CAST, CBL, CCDC6, CCNY, CCNYL1, CCR1, CD276, CD2BP2, CD44, CFL1, CHMP7, CLASP2, CLNS1A, CMTM6, COPB2, CPLANE1, CPT1C, CRELD2, CRTC2, CSTF3, DAB2, DAP, DBNL, DENND4C, DNAJC5, DNPH1, DOCK11, DOCK2, DOCK6, DOK3, DPM1, DPYSL2, DSTN, DTX3L, DYNC1LI1, EBAG9, EDC3, EDC4, EEF1D, EFHD2, EHBP1L1, EIF2A, EIF3J, EIF4G1, EIF4G3, EIF5B, EML3, EML4, EPB41L1, EPB41L2, EPB41L3, EPS15, EPS15L1, EVI2B, EVL, FCER2, FCHO1, FCHO2, FGA, FGG, FHOD1, FKBP15, FLNA, FMNL1, FN1, FNBP1, FOSL2, FOXK1, G3BP1, G3BP2, GALNT12, GAPDH, GAPVD1, GFPT1, GIGYF2, GMIP, GNG5, GPN1, GRK2, H1-5, HCFC1, HCLS1, HDAC1, HDAC2, HDGF, HDGFL2, HDLBP, HMOX1, HNRNPA1, HNRNPD, HNRNPK, HNRNPU, HRH1, HSD17B2, HSF1, HSPB1, HSPH1, HTT, IFI16, IGF2R, ILKAP, IMPDH1, INPP5D, IRF2BP2, ITGA5, ITIH2, ITPKB, ITPRID2, ITSN2, JPT1, JUN, KCNIP3, KCTD12, KIAA0930, KLHL12, KNG1, LAIR1, LARP1, LASP1, LCP1, LIMA1, LMNA, LRCH4, LRRFIP1, LSM14A, LSP1, LUZP1, MAD1L1, MAP1S, MAP2K2, MAP4, MAP4K1, MAP4K5, MAPK1, MAPK1IP1L, MAPRE1, MARCKS, MATR3, MAVS, MIA2, MIA3, MICAL1, MICALL2, MTDH, MTFR1L, MTMR14, MTMR6, MYH9, MYO18A, MYO1F, MYO9B, N4BP1, NAB2, NACA, NAGK, NCF2, NCK1, NCOA5, NDRG1, NDST3, NECAP2, NEK9, NHERF1, NIBAN1, NIBAN2, NIPBL, NMT1, NPM1, NRBP1, NSFL1C, NUCB1, NUCKS1, NUCLEOLIN, NUMA1, OGFR, OSBPL11, OTUD4, PAK1, PAK2, PALLD, PARVB, PCBP1, PCM1, PDCD4, PDLIM2, PDS5B, PEA15, PGK1, PGM1, PGRMC1, PI4K2A, PIEZO1, PKM, PKN1, PLCB2, PLEK, PLEKHO2, PLXDC2, PNPLA6, PPFIBP1, PPIG, PPP1R10, PPP1R14A, PPP1R18, PRAG1, PRAM1, PRKAR1A, PRKAR2A, PRKCB, PRKCD, PRPSAP2, PRRC2A, PSME2, PTMA, PTPN12, PTPN7, PTPRC, PTPRO, PURB, QTRT1, RAB11FIP1, RAB39B, RAB7A, RAD23B, RALY, RAP1GAP, RAVER1, RBM15, RBM25, RBM33, RBM39, RCSD1, REPS1, RIPK3, RNF113A, RNPEP, RPS3, RPS6KA1, RPS6KA3, RTN1, RTN4, S100A9, SAMHD1, SAMSN1, SASH3, SCAMP3, SDCBP, SEC16A, SEC31A, SEC61B, SERBP1, SH3BP1, SH3KBP1, SIGLEC7, SKIC2, SLC4A2, SMAD2, SMARCC2, SMG8, SNAP23, SNAPIN, SNRNP70, SNTB2, SNX2, SORT1, SPAG9, SPN, SPP1, SPTBN1, SQSTM1, SRRM1, SRRM2, SRRT, SRSF1, SRSF9, SSB, SSR1, STAT1, STK10, STK24, STMN1, STRIP1, SZRD1, TAOK3, TBC1D10B, TBC1D2, TBC1D9B, TCEA1, THRAP3, TLE3, TMPO, TMX1, TNS3, TOM1, TOMM22, TOMM70, TOR1AIP1, TOR4A, TPD52L2, TPI1, TRA2A, TRA2B, TRAFD1, TRIM25, TRIM28, TRIM47, TRPV2, TSC22D4, TWF1, TXLNA, TYROBP, U2AF2, UBE2J1, USP15, USP24, USP39, VAMP3, VASP, VIM, WDR19, WDR26, WDR44, YTHDC1, ZC3H18, ZC3HAV1, ZDHHC5, ZFYVE16, ZNF185, ZNF256, ZNF316, ZNF462, ZYX, ZZEF1
